Paper: PMC13647030
Gene lists read by software from the paper's tables and supplementary files (Rummagene). Names were converted to human gene symbols, whatever the organism studied; row order is not kept.

Column: openhrt-13-2-s001.docx-4-Gene
Genes (12): CACNA1C, DSG2, MYBPC3, MYH7, PKP2, RYR2, SCN5A, SLC22A5, TECRL, TNNI3, TNNT2, TRDN
